Paper: PMC12621704
Gene lists read by software from the paper's tables and supplementary files (Rummagene). Names were converted to human gene symbols, whatever the organism studied; row order is not kept.

Column: media-3.xlsx-Table_2_-_DNA_Repair_Gene_List-Gene_Name
Genes (218): HFM1, MPLKIP, GTF2H3, MUS81, FANCF, RNF168, EXO1, MDC1, PARP1, H2AX, POLK, RPA3, UVSSA, DCLRE1C, UBE2N, SMUG1, ZSWIM7, HMCES, POLE3, BRIP1, GTF2H5, RECQL, MSH3, TP53, DNA2, RBBP8, GTF2H4, CLK2, POLD3, NEIL1, POLN, MSH4, POLE4, POLE, PARK7, MNAT1, XAB2, SETMAR, ERCC2, POLB, RIF1, SPRTN, GTF2H1, TOP3A, RAD51D, FANCM, TOPBP1, RAD17, FANCI, CHAF1A, TDP1, APTX, SEM1, SWSAP1, FANCL, NBN, BRCA1, LIG3, PDS5B, HUS1, PARP3, FANCD2, SPO11, PMS2, POLH, UBE2B, XPA, ATM, TP53BP1, FAAP20, POLM, SHLD2, ALKBH2, CDK7, NUDT1, MLH1, TDP2, NEIL2, SPIDR, MSH5, UBE2T, RAD51C, DCLRE1B, TREX1, RAD51B, EME1, PER1, MSH2, USP1, OGG1, HERC2, WRN, PARG, MSH6, POLQ, RAD18, SMC5, REV3L, PAXIP1, UNG, MBD4, ENDOV, FANCB, RAD52, XRCC4, RNF4, ERCC3, POLL, ALKBH3, RAD23A, LIG1, REV1, DNTT, ERCC6, GTF2H2, UBE2A, DMC1, MGMT, ERCC5, PNKP, ATRX, MRE11, POLD4, RAD50, CCNH, ERCC8, RPA1, PRKDC, UBE2V2, XRCC2, BRCA2, ERCC1, POLA1, RDM1, FANCG, XRCC5, CETN2, PMS1, APEX2, GTF2E2, SHLD3, APEX1, NEIL3, RAD9A, EME2, FEN1, XRCC3, RPA2, RAD51, ERCC4, ATRIP, MLH3, BLM, FAAP24, POLD1, DNPH1, DUT, SWI5, POLD2, NUDT18, FANCE, MUTYH, FANCA, RAD1, FAN1, APLF, PRPF19, SHLD1, SMC6, RAD54L, NUDT15, RECQL5, SLX1A, NTHL1, BARD1, SLX1B, GEN1, TDG, XRCC6, DCLRE1A, EXO5, PALB2, XRCC1, PARP2, PCNA, CHEK2, ABRAXAS1, HLTF, RPA4, MMS19, TREX2, DDB1, LIG4, ATR, PARPBP, MPG, XPC, POLG, RAD23B, CHEK1, FAAP100, RAD54B, SLX4, WDR48, NABP2, POLE2, RNF8, POLI, MAD2L2, DDB2, SHPRH, RECQL4, RMI1, RRM2B, PRIMPOL, FANCC, NHEJ1, HELQ
